Gene lists read by software from the paper's tables and supplementary files (Rummagene). Names were converted to human gene symbols, whatever the organism studied; row order is not kept.

Genes (11): ABCB1, ABCC1, EZH2, FEZF1, FOXF1, LAMC2, MMP2, MMP9, NUPR1, PTPN6, ST6GAL2
Column: medi-103-e38458-s002.txt--P

Genes (218): ABCC5, ABI1, ACIN1, ACTR3, ADAMTS1, ADIPOR2, AFF4, AGO2, AHR, AMMECR1, ANKIB1, ANKRD11, ANKRD29, API5, APPL1, ARF6, ARID1A, ARRDC3, ASF1A, ASH1L, ATP13A3, ATP1B1, BAZ2A, BNIP2, BPTF, BTBD1, BTBD10, C2CD5, C5orf24, CALM1, CAMSAP2, CAMTA1, CAPN7, CAST, CBX4, CCDC47, CHIC1, CHMP7, CLDND1, CNTNAP1, COG3, CPD, CPEB3, CPNE8, CRY2, CSNK1D, CYLD, DCAF7, DDX5, DEK, DHX40, DIPK2A, DMD, DOCK5, DUSP16, DUSP2, DYRK1A, EFCAB14, EIF1AX, ETF1, FAM91A1, FBXL3, FBXO21, FBXO3, FIGN, FNIP1, FOXJ3, FOXN2, FRMD6, G3BP2, GOPC, GPX4, HBP1, HDAC4, HDLBP, HIPK1, HIVEP2, HOXA10, HS2ST1, ID2, IGF2BP3, ILF3, IPMK, IRF2BP1, ITGA6, JAK1, JARID2, KCNK1, KIF1B, KLF10, KLF4, KLHL9, KMT2A, KMT5A, KPNA3, KRIT1, LCORL, LEPROT, LIN7C, MACF1, MAGI3, MAP3K2, MAP4K3, MAP4K4, MED12L, MED17, MINK1, MOSPD1, MTMR4, MYO10, NCDN, NEK6, NFAT5, NFE2L2, NFKB1, NHSL3, NPAT, NPNT, NPTN, NR1D2, NR3C1, OGT, OTUD3, OTUD4, PBX3, PHLDB2, PIK3C2A, PLEKHA3, PLSCR4, PPP3CA, PPP3R1, PRNP, PSIP1, PUM1, PUM2, PURB, PXYLP1, RAB11A, RAD23B, RANBP2, RAP2C, RB1CC1, RBBP6, RBM25, RCN2, RCOR3, REV3L, RHOA, RNF146, RORA, RPS6KA5, SACS, SECISBP2L, SELENOT, SERBP1, SETD3, SGPP1, SH3KBP1, SHISAL1, SIVA1, SIX4, SLC16A9, SLC30A6, SLC6A6, SLC71A1, SLK, SMAD7, SMG1, SMURF1, SNX3, SNX6, SORT1, SPAG9, SPCS3, SPRED2, STRN3, SUCO, SUMO2, SYNJ1, SZRD1, TBC1D9, TBCEL, TCF4, TMEM248, TNPO1, TNRC18, TOMM40, TOPORS, TRPC4AP, TSC22D2, TSPAN14, TSPAN3, TUT4, UBE2D1, UBE2E3, UBR5, USP15, USP25, USP37, VCP, VGLL4, VPS54, XIAP, YTHDF3, ZBTB34, ZBTB41, ZBTB5, ZC3H12C, ZCCHC14, ZFHX4, ZFPM2, ZFYVE16, ZFYVE26, ZNF148, ZNF503, ZNF513, ZNF609, ZXDA
Column: medi-103-e38458-s007.xlsx-miRNA-mRNA-MBNL1

Paper: PMC11175963
